Source: Rummagene, which extracts columns of genes from supplementary tables. Genes are given as human symbols even where the study used another organism, and not in the table's order.

Genes (261): EML5, GARIN2, MIDEAS, ERH, B4GALT7, SPATA7, TEDC1, DEGS2, MAP3K9, FGFR4, SIX6, NGB, ISCA2, TRMT5, ZC2HC1C, WDR20, CEP170B, PCNX1, AREL1, RD3L, PCNX4, DNAL1, TMED8, SIMC1, SETD3, SMOC1, CCDC88C, COA8, PHYKPL, FAM193B, SIX4, SIVA1, GALNT16, GPATCH2L, ZFYVE26, FAM161B, NHP2, VRTN, TRMT61A, ENTPD5, PLEKHD1, N4BP3, DYNC1H1, SIPA1L1, SNCB, BCL11B, PACS2, TDP1, SLC39A9, TRIP11, ACTN1, GSTZ1, EML1, ESRRB, HSP90AA1, FAF2, POMT2, RAB24, ACOT1, KIF26A, DOK3, EIF4E1B, PSEN1, NEK9, ALDH6A1, LMAN2, SLC10A1, PAPLN, CLBA1, CEP128, GPRIN1, MED6, SLIRP, BEGAIN, CCDC196, ACOT6, ABCD4, SLC38A6, BATF, AHSA1, UNC5A, PPP1R13B, CDC50B, FOXN3, ERG28, C14orf39, GPR135, SLC24A4, FOS, KIAA1191, TMEM229B, ZNF346, PTPN21, DIO3, NDUFB1, DCAF4, HK3, MAPK9, GPR65, CDHR2, SIX1, PPM1A, CCDC177, SLC25A47, AMN, RNF130, NUMB, BRF1, WDR25, PIGH, ZNF839, PNMA1, TRAF3, ATP5MJ, VSX2, MTA1, ACOT4, RMND5B, SNW1, PRR7, TMED9, ZFYVE21, TMED10, ZFP36L1, BAG5, EFCAB11, HHIPL1, MARK3, TTC7B, BTBD6, MXD3, L3HYPDH, NUDT14, SLC25A29, EVL, RNF44, CDC42BPB, DLK1, ZC3H14, CINP, INF2, TSPAN17, NRXN3, SEL1L, SLC8A3, YY1, ZBTB42, DPF3, KCNK10, LRRC9, VIPAS39, RTN1, MNAT1, ACOT2, PPP4R3A, CPSF2, HIGD2A, DHRS7, PRELID1, SAMD15, PPP2R5C, ZNF410, KCNK13, JDP2, RDH12, BBOF1, CDCA4, CALM1, ASPG, NPC2, TTC8, KLC1, CLTB, PTGR2, GPR132, ZFYVE1, TECPR2, IRF2BPL, TTLL5, ARL10, GRK6, ISM2, NSD1, FCF1, GPHN, FLRT2, TGFB3, IFT43, DBN1, TEX22, LRRC74A, DGLUCY, CRIP2, NOXRED1, HNRNPAB, ALKBH1, SRSF5, DDX41, TSHR, PFN3, YLPM1, VTI1B, AHNAK2, VASH1, MOK, GALC, EXOC3L4, EIF5, TDRD9, FAM153A, ARG2, ZDHHC22, AKT1, SUSD6, RDH11, COQ6, PLD4, ANKRD9, ANGEL1, PDLIM7, WARS1, RBM25, RASGEF1C, ADSS1, TNFAIP2, RCOR1, GFPT2, RPS6KA5, CYP46A1, GMCL2, PLEKHH1, ADCK1, SYNDIG1L, CKB, TTC9, SPTLC2, NOP16, F12, LTBP2, PRKCH, TMEM63C, JAG2, GPR68, CCDC175, ATXN3, RTL1, XRCC3, LIN52, RGS14, STON2, UIMC1, SLC34A1, HEATR4, PROX2, DAAM1, CIPC, FBLN5, RIN3, FLVCR2, JKAMP, RGS6
Column: 13073_2025_1576_MOESM4_ESM.xlsx-Signif_genes_vs_ERpHER2n-Basal-genes_TNBCNonBasal_loss

Paper: PMC12667147 (part 6 of 6)
